Paper: PMC12874302
Source: Rummagene, which extracts columns of genes from supplementary tables. Genes are given as human symbols even where the study used another organism, and not in the table's order.

Column: main.nxml-Table_1-Nearest_gene
Genes (9): ACSL1, DOCK4, PYROXD1, HS6ST3, CMIP, MAGI2, TRAK1, TGFA, CDC73

Column: main.nxml-Table_2-Nearest_gene
Genes (5): OR1A1, CNTN6, SSUH2, UBE2K, TAMALIN

Column: mmc2.xlsx-Table_S11-Unnamed_3
Genes (24): ZFP82, NFIX, EBNA1BP2, ZFP14, MDP1, GSAP, TFAP2E, VMA12, PKDREJ, SSUH2, C1QBP, TTC7A, MUC6, OR2T34, THAP1, ARL6IP6, ZNF565, CMTM8, ACSL1, GLTPD2, OR5AR1, FAM216A, ECI1, SURF4

Column: mmc2.xlsx-Table_S13-Table_S11_Prioritized_genes_mapped_by_all_SNPs_in_LD_r2_0_4_with_top_SNPs_in_FUMA
Genes (31): CAV3, CMIP, OR1A1, SSUH2, ETNK1, IFRD1, CNTN6, UGDH, SMIM14, ZNF277, SLCO1A2, MAGI2, DOCK4, PDS5A, OXGR1, RECQL, TAMALIN, TRAK1, EIF1B, ZBTB47, PRIMPOL, TGFA, HS6ST3, GAN, RFC1, VIPR1, CCK, PYROXD1, UBE2K, CENPU, ACSL1

Column: mmc2.xlsx-Table_S13-Unnamed_5
Genes (32): UBE2K, IFRD1, GAN, ZNF277, CAV3, ZBTB47, HS6ST3, SMIM14, CMIP, CNTN6, TRAK1, PRIMPOL, OXGR1, RFC1, ETNK1, VIPR1, UGDH, TGFA, EIF1B, TAMALIN, RECQL, PYROXD1, SSUH2, OR1A1, ACSL1, DOCK4, PDS5A, FNDC3A, CENPU, MAGI2, SLCO1A2, CCK

Column: mmc2.xlsx-Table_S14-Unnamed_4
Genes (11): TAMALIN, TGFA, CMIP, DOCK4, SSUH2, TRAK1, UBE2K, CNTN6, CDC73, ACSL1, OR1A1

Column: mmc2.xlsx-Table_S16-Unnamed_2
Genes (36): CENPU, CCK, SSUH2, IFRD1, UBE2K, SLCO1A2, UGGT2, ACSL1, RECQL, GAN, TAMALIN, OR1A1, VMA12, PYROXD1, ZBTB47, TGFA, ETNK1, PRIMPOL, CNTN6, UGDH, TRAK1, DOCK4, DBI, VIPR1, MAGI2, GLTPD2, CAV3, OXGR1, SMIM14, EIF1B, CASP3, ZNF277, HS6ST3, CMIP, RFC1, PDS5A

Column: mmc2.xlsx-Table_S16-Unnamed_4
Genes (35): TGFA, ZBTB47, PRIMPOL, GAN, UGGT2, GLTPD2, RECQL, EIF1B, CAV3, TAMALIN, CMIP, TRAK1, PYROXD1, MAGI2, OR1A1, UBE2K, VMA12, CASP3, RFC1, UGDH, DBI, CCK, DOCK4, CNTN6, IFRD1, VIPR1, SLCO1A2, ACSL1, ZNF277, PDS5A, SMIM14, OXGR1, ETNK1, SSUH2, HS6ST3

Column: mmc2.xlsx-Table_S17-Unnamed_2
Genes (11): UGGT2, CCK, RFC1, RECQL, VIPR1, UGDH, ACSL1, CASP3, UBE2K, TGFA, SLCO1A2
